Paper: PMC11017669
Gene lists read by software from the paper's tables and supplementary files (Rummagene). Names were converted to human gene symbols, whatever the organism studied; row order is not kept.

Column: 12877_2024_4938_MOESM3_ESM.xlsx-Table_S2-Unnamed_7
Genes (434): AADAT, ABCC1, ABI3BP, ABO, ACE, ACSL6, ACTN2, ADAM8, ADHFE1, ADRA1A, AEN, AHNAK, AKR1B15, AKR1C4, AMPD2, ANKRD26, ANO3, ANO4, APOC1, AREL1, ARHGAP24, ARL15, ARNT2, ARSB, ARVCF, ATOSA, ATP5F1D, ATP8A2, ATXN1, ATXN7L1, AXIN1, B9D1, BABAM2, BASP1, BBOX1, BCL7A, BHMT, BICD1, BMPR1B, BSPH1, BTBD7, BZW2, C12orf42, C16orf46, CA12, CACNA1A, CAD, CADM2, CAMK4, CARMIL1, CARS2, CBLB, CBS, CCDC146, CCND1, CD38, CD83, CDC42BPA, CDC42SE2, CDHR3, CDIN1, CECR2, CENPA, CEPT1, CFAP251, CGNL1, CHD6, CHN2, CHRNA7, CIB4, CLSTN2, CNDP2, CNGA3, CNPY3-GNMT, CNTLN, CNTN3, CNTN4, CNTN5, COL22A1, COL26A1, COL4A3, COLEC11, COLGALT2, COMT, CORO1C, CPNE4, CPS1, CRNKL1, CRPPA, CRX, CSMD1, CTNNA2, CTNNA3, CWC22, CXCL8, CYP26B1, CYP3A43, CYP4B1, CYP4F2, CYP7A1, CYRIA, DAB1, DAGLA, DAP, DCC, DERA, DGCR8, DIP2A, DLGAP2, DMBX1, DMGDH, DNAH2, DNMBP, DPP6, DRICH1, DVL2, DYNC1I1, DYSF, EDIL3, EFHB, ELMO1, ELSPBP1, ENOSF1, ENTREP2, ETFA, EXOC6B, EYA2, EYA3, EYA4, FA2H, FADS1, FADS2, FAM149A, FAM163B, FAN1, FBXO39, FCHO1, FEZ1, FLRT2, FNIP1, FOXP1, FOXP2, FREM1, FRMD4A, FSCN3, G3BP2, GALNT17, GALNT18, GALNT2, GATAD2A, GATM, GCKR, GDA, GFOD2, GLB1L3, GLI4, GLIS1, GPATCH2L, GPC5, GPC6, GPN1, GPR158, GPR19, GRB2, GRID2, GRIN1, GRIN2A, GRIP1, GRM1, GRM7, GSN, GSTM5, HEG1, HHAT, HLA-C, HLX, HMCN1, HPD, HS3ST2, HSD17B11, HUNK, IFT172, IGF2R, IGFBP7, IL4R, IL5, IMMP2L, INSC, IQSEC1, IRAK2, IRF2, ITPR1, ITSN2, IVD, JADE2, JAKMIP1, KCNC2, KCNN3, KCNQ2, KCTD18, KIAA1549, KIRREL3, KLF12, KLHL1, KLKB1, KSR2, LACTB, LAMP3, LHPP, LIPC, LMAN2, LPO, LPP, LRP1B, LRRC36, LSM5, LYPD6B, MACROD2, MAP3K19, MAP3K5, MAST4, MB, MB21D2, MBD3, MBOAT2, MCM9, MEIKIN, MGAM, MGLL, MICA, MICAL2, MLKL, MRO, MSH4, MSR1, MTHFD1L, MYH14, MYO16, MYO5C, MYOCD, MYOM2, MYRF, NAALADL2, NAB1, NALF1, NAV2, NBEA, NCALD, NCAM2, NCKAP5, NELL1, NHSL1, NKAIN2, NPR1, NRCAM, NRG3, NRXN1, NTN4, NUAK1, ODAD2, OLFM4, OSBPL3, PABPC4L, PANK1, PANK3, PCDH9, PCED1B, PDE3A, PDZD2, PDZD7, PEMT, PF4, PHF14, PKD1L2, PKD2L1, PKIB, PLCB1, PLD5, PLEKHF2, PLPPR1, PLXNA4, POLR1C, POU6F2, PPARGC1A, PPARGC1B, PPFIBP2, PPP1R36, PPP5C, PRG2, PRIM2, PRKCE, PSMF1, PTPA, PTPRD, PTPRN2, PTPRT, PXDNL, QSOX2, R3HDM1, RAB3GAP1, RAB3IL1, RAB5A, RABGGTB, RAD54L, RAPGEF6, RAPH1, RASGEF1C, RBFOX1, RBKS, RBPMS, RDH8, RDX, ROBO2, RORA, RPS6KA5, RPTOR, RSRC1, RYK, RYR1, RYR2, SAMD4A, SAXO1, SCAPER, SEMA6D, SF3A1, SGMS1, SH3PXD2A, SHC2, SHC3, SIL1, SIPA1L1, SLC13A5, SLC16A3, SLC16A9, SLC17A1, SLC22A1, SLC22A2, SLC22A5, SLC24A3, SLC25A18, SLC25A21, SLC28A1, SLC2A12, SLC35F1, SLC36A1, SLC44A5, SLC4A4, SLC5A6, SLC6A2, SLC6A3, SLCO1A2, SLCO1B1, SLIT3, SMARCA2, SMC3, SMOC1, SMURF1, SNTG1, SNX24, SNX29, SORBS1, SOS2, SOX5, SPATA13, SPECC1, SPMIP2, SPOPL, SPRYD4, ST8SIA5, STAG3, STK24, STX17, SUCLG2, SULT2A1, SUPT7L, TAFA1, TAFA5, TANC2, TANGO2, TAOK3, TCF4, TENM4, TENT4B, TFB1M, TGIF1, THSD7A, TLK1, TMCO4, TMEM114, TMEM132C, TMEM163, TMEM178B, TMEM232, TMEM45A, TPMT, TPRX2, TRAPPC9, TRIM45, TRIM56, TSNARE1, TTC12, TUB, TXNRD1, TXNRD2, UBE2QL1, UGT3A1, UNC5C, USH2A, VANGL1, VAX2, VPS41, WDR19, WHRN, ZC3H7A, ZCWPW1, ZDHHC13, ZFYVE28, ZHX2, ZKSCAN5, ZMAT4, ZMIZ1, ZMYM6, ZNF3, ZNF331, ZNF365, ZNF385B, ZNF385D, ZNF484, ZNF529, ZNF576, ZNF616, ZNF655, ZNF79, ZPR1
